Gene lists read by software from the paper's tables and supplementary files (Rummagene). Names were converted to human gene symbols, whatever the organism studied; row order is not kept.

Genes (6): AKT1 BAZ2B BDNF GATA3 HMGB1 PTEN
Column: thoraxjnl-2021-218359.nxml--Impact_on_pathway_or_transcription_factor

Paper: PMC9016255
